Gene lists read by software from the paper's tables and supplementary files (Rummagene). Names were converted to human gene symbols, whatever the organism studied; row order is not kept.

Genes (135): GLI3, MCM3AP, MYO19, TCF7L2, H1-5, HAPLN1, MAP2K7, NEXMIF, TAF2, DTNB, ATP13A5, TNN, FBN2, ABCA1, SMTN, MYO18B, LGR6, KALRN, ZNF442, MAPK8IP2, ATP13A1, UBR5, TLR9, TGM3, TIAM1, APC, SH3TC1, IGFBP3, NAV3, SHANK1, ARHGEF10, ALK, PCDHA9, KCNQ5, PTEN, PLCG2, ADARB2, GUCY1A2, EDRF1, SCN3B, PCDH11X, MKRN3, GNAS, ADAMTS20, UNC79, GJD4, COL3A1, PRDM9, MMP2, ATP11A, AKAP6, PIK3CA, EYA4, RET, CNTN4, FN1, SMAD2, CSMD3, KATNIP, OR51E1, IRS4, MAP1B, EXOC4, ADAM29, CPAMD8, LAMA1, PRKD1, ZMYM4, TP53, ITGAE, RASGRF2, PTPRS, CACNA2D3, PTPRD, PRUNE2, ADAMTS18, GALNS, F8, LMO7, MYO5C, GRID1, CUX1, CD109, DSCAML1, GRM1, LCN9, SMAD4, AKAP12, ABCB11, NTNG1, ACSL5, CD93, PTPRU, UHRF2, ADAMTSL3, MAP2, NPAP1, KRAS, ERCC6, PKNOX1, RUNX1T1, OBI1, ROBO1, IGSF22, SRSF6, GPR158, BCL9, NF1, TCERG1L, CLSTN2, PLB1, EPHA3, GSE1, NUP210, ZNF521, TBX22, ADGRG4, EPHB6, UQCRC2, SLC22A15, VRTN, SMAD3, P2RX7, SEMA3D, SORL1, SLC29A1, ADAM19, CHL1, FLNC, NOS3, STAB1, TGFBR2, FBXW7, KRT73, DPP10
Column: pgen.1007376.s015.xlsx-S15_Table-S15_Table_Adaptation_of_Supplementary_Table_3_from_Cancer_Genome_Atlas_Network_Nature_2012_Comparison_of_mutation_ranking_by_frequency_of_mutation
Caption: with those identified as part of TCGA and other CRC exome sequencing studies (see **S15**)  Adaptation of S3 Table from (Cancer Genome Atlas Network, Nature, 2012).Comparison of mutation ranking by frequency of mutation.(XLSX)  Click here for additional data file

Genes (143): APC, UGT2A3, RBMX, CCDC150, PTPN12, SRSF11, PRKCI, ASNS, ZNF37A, SALL1, NEK2, SUMO1, CYP51A1, AEBP2, VEZT, SRSF6, DPPA2, COX11, ABCA12, ANKRD36, GBP3, DSE, ACER3, DNAH7, NBPF3, TPTE, ST13, PRIM2, FBXW7, SPATA4, NOX4, CDC27, COBLL1, ZC3H11A, ASTE1, RGPD3, SLC9B1, MAPK6, PDS5B, PIK3R1, PKD1, TGFBR2, NLRC5, LRRIQ1, SEC63, TTN, ALG1, SNW1, GCC2, MATR3, USP4, TRMT10B, ROPN1B, RPL32, NFYC, USP6, ARHGAP5, ACSL1, LYSET, ADAM21, OAT, CROCC, ANGEL1, RAB9A, PPCS, LARP4, RPL10L, AK9, SNRNP200, PABPC1, U2SURP, GRPEL2, THAP12, PKP4, NPAS3, KCNN2, SEC22C, NSMCE4A, NASP, YWHAZ, WDR72, BRD7, PLIN2, SACS, ZSWIM5, KRABD4, DEFB126, SPOPL, PMS1, DGKB, ASCC1, DDX50, UAP1, TBCCD1, ARHGAP42, ANKRD30BL, RABL2B, MIS18BP1, EXOC6, LILRA1, MRPL39, RNF216, AIM2, CTDSPL2, KCNMA1, SHQ1, AKAP7, PGC, G3BP1, HERC2, TRIM48, HS6ST1, RARS1, ABCA1, TPTE2, KMT2C, ZDHHC7, SLC22A9, HSPA8, CCNJ, SOX5, CRYGD, FBXO25, PPP1R12A, TOX4, ZNF532, RPS3A, RDX, RALBP1, PRAMEF1, PKP2, IGSF3, NARF, ARF6, RWDD1, RPL24, DOCK8, SPATS2, UBE2Q2, PHAX, ISCA2, RHPN2, ACVR2A
Column: pgen.1007376.s007.xlsx-S7_Table-Unnamed_1
Caption: number of statistical tests while maintaining a reasonable number of possibly cancer-driving mutations; see **S7 Table**  List of the number and names of genes that meet different prevalence thresholds for loss-of-function mutations within a minimum number of patient tumors.(XLSX)  Click here for additional data file

Genes (54): ZNF717, POM121, PKD1, IGSF3, ALG1, USP4, CDC27, ADAM21, ULK4, CRYGD, RPL32, KRTAP9-1, RBMX, MAT2A, UGT2A3, OR4C5, NBPF3, TPTE2, SPATS2, SLC9B1, ARHGAP5, UBE2Q2, COX11, CR1, LPA, APC, PKP4, AK9, PHAX, OR2L5, YES1, ROPN1B, USP6, MAPK6, RPS3A, USP32, ASNS, HERC2, ANKRD36C, ZNF532, CTBP2, LYSET, RPL24, PPP1R12A, ANKRD30BL, RPL4, TRIM64B, NOX4, NF1, RGPD3, CSGALNACT2, KMT2C, PDE4DIP, NEK2
Column: pgen.1007376.s007.xlsx-S7_Table-Unnamed_2

Genes (11): KMT2C, NOX4, RPL24, RPS3A, APC, HERC2, PDE4DIP, ZNF717, RGPD3, CTBP2, ANKRD36C
Column: pgen.1007376.s007.xlsx-S7_Table-Unnamed_3

Paper: PMC6028121
